Source: Rummagene, which extracts columns of genes from supplementary tables. Genes are given as human symbols even where the study used another organism, and not in the table's order.

Genes (1577): ABCA2 ABCC4 ABCC5 ABCD1 ABCD4 ABCG4 ABHD11 ABHD16B ABHD8 ABL1 ABR ACAD10 ACAP3 ACBD7 ACCS ACIN1 ACOXL ACP4 ACVR1B ADAM17 ADAM19 ADAM22 ADAM8 ADAMTS13 ADAMTS14 ADAP2 ADAR ADAT3 ADCK5 ADCY6 ADCY7 ADCY8 ADD2 ADGRB2 ADGRF4 ADGRL1 ADM5 ADNP ADRA1D AEBP2 AEN AFDN AFF1 AFF4 AGAP4 AGAP6 AGAP9 AGER AGO1 AGO3 AGRN AJM1 AKAP13 AKAP17A AKAP8 ALDOB ALG11 ALK ALKBH4 ALOX5 ALPI ALX3 AMBRA1 AMMECR1L AMN AMOTL1 ANGPTL6 ANKDD1A ANKFY1 ANKHD1 ANKHD1-EIF4EBP3 ANKRD13B ANKRD23 ANKRD36 ANKRD52 ANO8 ANXA9 AP1G2 AP3D1 AP5B1 APBB3 APC2 APOBEC3D APOLD1 ARAP1 ARAP3 ARFGAP1 ARHGAP27 ARHGAP33 ARHGAP35 ARHGAP39 ARHGEF10 ARHGEF11 ARHGEF12 ARHGEF15 ARHGEF7 ARID1A ARID1B ARID3B ARID5B ARMC5 ARMCX4 ARMH3 ARPC1B ARR3 ARRDC1 ARSD ARVCF ASAP1 ASB7 ASH1L ASPHD1 ASPSCR1 ASXL1 ATAD3B ATAT1 ATF7 ATG13 ATG16L2 ATG2A ATG4B ATMIN ATN1 ATP11A ATP13A1 ATP13A2 ATP2A1 ATP2A2 ATP6AP1 ATP6V0A2 ATP7B ATPAF2 ATRN ATXN2 ATXN7L3 ATXN7L3B AUH AUTS2 AXIN1 B4GALNT4 B4GALT5 BACE1 BAG5 BAHCC1 BAHD1 BAZ1B BAZ2A BBS1 BCAR1 BCL2L2-PABPN1 BCL9 BCL9L BCORL1 BDKRB2 BEND3 BGLAP BICD2 BICRA BICRAL BMP2K BNC2 BPTF BRD1 BRD10 BRD2 BRD3 BRD3OS BRD7 BRPF1 BRPF3 BRSK1 BTBD7 BTN2A2 C11orf21 C12orf56 C13orf46 C17orf100 C1orf159 C1orf226 C20orf204 C2CD2L C2orf66 C4orf46 C5AR2 C6orf163 C8G CACNA1A CACNA1E CACNB1 CAMK2G CAMK2N2 CAMKK1 CAMSAP1 CAMSAP2 CANT1 CAPN10 CAPN15 CAPN3 CARD6 CARD9 CATSPERG CBARP CBFA2T2 CBLN3 CBX4 CBX5 CBY1 CCDC102A CCDC120 CCDC136 CCDC142 CCDC149 CCDC157 CCDC180 CCDC183 CCDC187 CCDC24 CCDC27 CCDC57 CCDC9 CCDC9B CCER2 CCHCR1 CCNI2 CCNL2 CD109 CD160 CD276 CD82 CD86 CD93 CDAN1 CDC25B CDH24 CDHR2 CDHR4 CDHR5 CDK10 CDK11A CDK13 CDK3 CDSN CDYL2 CELA2A CELF1 CELSR3 CEP295NL CES4A CFAP410 CGB7 CHAD CHD3 CHD6 CHD8 CHGB CHMP4A CHPF2 CHRNA1 CHST11 CHST5 CHTF18 CIC CIDEB CIRBP CIROP CIZ1 CLASP1 CLASRP CLCN2 CLCN7 CLDN15 CLDN3 CLEC16A CLIP2 CLPTM1 CLSTN3 CLU CLUL1 CMTM4 CNGA4 CNOT3 CNOT6 CNTNAP1 CNTNAP3B CNTROB COG1 COL18A1 COL4A5 COL6A1 COL6A2 COL6A3 COLQ CORO7 CORT COX19 CPAMD8 CPSF1 CRAMP1 CRB2 CREBBP CREBZF CRELD1 CRMP1 CROCC CRTC1 CRTC3 CSAD CSDC2 CSNK1G1 CTBP1 CUL7 CUL9 CUX1 CXCR5 CYBC1 CYP27B1 CYP2A6 CYP2A7 CYP2D6 CYP2J2 CYP46A1 CYTH1 CYTH2 D2HGDH DBN1 DCAF1 DCAF15 DCAF4L1 DCAF5 DCAF8 DCC DCDC2B DCHS1 DDX11 DDX17 DDX19A DDX39B DDX42 DDX43 DEAF1 DEDD2 DEFB131B DEGS2 DELE1 DEMA1 DENND4B DENND6A DENND6B DEPDC5 DERL3 DFFB DGCR2 DGCR8 DGKA DGKQ DHPS DHRS12 DHX16 DHX37 DICER1 DIDO1 DIP2A DISP1 DLG4 DLG5 DMPK DMWD DNAAF1 DNAAF4 DNAAF9 DNAH1 DNAH17 DNAI7 DNAJC14 DNAJC5 DND1 DNLZ DNM1 DNM2 DNMT3A DOCK6 DOT1L DPY19L3 DRC3 DRC4 DRP2 DTX3 DTX3L DUOX1 DUOXA2 DUSP16 DUSP28 DYNLT2B DYRK1A DYRK3 DZIP1 ECHDC2 ECHDC3 ECM1 ECT2L EDC3 EDC4 EDEM1 EEF2K EFCAB13 EGFL8 EHMT1 EIF4A1 EIF4EBP3 EIF4ENIF1 EIF4G3 ELL ELMO3 EME2 EMILIN1 EMILIN3 EML3 ENDOV ENGASE ENTR1 ENTREP2 EP300 EPB41L2 EPHB4 ERICH5 ERLN ERVK3-1 ERVW-1 ESPNL ETV2 EVL EXOC3 EXOC3L1 EXTL3 FAM124B FAM135B FAM156A FAM168A FAM168B FAM193A FAM193B FAM194C FAM20C FAM219B FAM228A FAM229A FAM53C FAM76A FAM91A1 FARP2 FAT2 FAT4 FBLN1 FBRS FBRSL1 FBXL19 FBXL8 FBXO11 FBXO17 FBXO31 FBXO41 FBXO46 FCGR1A FCHSD1 FCRLA FER1L6 FES FGD1 FGD5 FHIP1B FHOD3 FIZ1 FKBP10 FLCN FLT3LG FMN1 FN1 FNBP4 FNDC8 FOSL2 FOXJ2 FOXK1 FOXK2 FOXO3B FOXP4 FOXRED2 FRMD8 FRS3 FURIN FUS FUT2 FZD9 FZR1 GABBR1 GABRA5 GAK GALNTL6 GAN GAPVD1 GARRE1 GATAD2B GBF1 GCSAM GDA GEMIN4 GFOD1 GFOD2 GGA3 GGCX GGN GGT7 GHDC GHRL GIGYF1 GLB1L GLG1 GMIP GMPR GNB3 GNG13 GNG3 GNRH2 GOLGA2 GOLGA8B GOLGA8S GON4L GP1BA GPATCH8 GPR108 GPR162 GPR173 GPR3 GPR88 GPRIN1 GPSM1 GRAMD4 GRID2IP GRIK2 GRIK5 GRIN2D GRINA GRK2 GSDMD GSDME GSE1 GTF3C4 GTPBP1 H4C11 H4C16 HBQ1 HCFC1 HCN1 HDAC10 HECTD4 HELZ HELZ2 HERC1 HERC2 HEXD HEXIM1 HIC2 HID1 HLA-DOB HMGXB3 HMOX1 HMSD HNRNPUL2 HOOK3 HOXB3 HOXB4 HOXB5 HOXC4 HOXC6 HOXD4 HPDL HPS4 HS3ST1 HSD17B1 HSF4 HTT HYPK IDH2 IDI2 IFT122 IFT140 IFT54 IGF1R IGF2BP1 IGHMBP2 IKBKE IL17RA IL18BP ILF3 INF2 INPP5B INPP5E INPPL1 INSR INTS15 INTS6L INTS9 IP6K1 IPPK IQCN IQSEC1 IQSEC2 IRF3 IRGQ IRS1 IRS2 ITGAL ITGB1BP2 ITGB7 ITPKA ITPKB ITPRIPL1 ITSN1 JMY JRK JUND KANK2 KANK3 KANSL1 KAT2A KAT6A KATNIP KBTBD6 KCNAB1 KCNAB2 KCND1 KCNE2 KCNIP4 KCNJ2 KCNN4 KCNQ3 KCTD13 KDM2B KDM3B KDM5C KDM6A KDM8 KEL KHDC4 KIAA0319L KIAA0408 KIAA1614 KIAA1958 KIF13B KIF1B KIF26A KIF3C KIFC2 KIRREL1 KLC1 KLC4 KLF9 KLHL17 KLHL21 KLHL22 KMT2A KMT2B KMT2C KMT2D KMT5C KRABD2 KRABD3 KREMEN1 KRI1 KRTCAP2 L3MBTL1 LAG3 LAMA5 LAT LAT2 LCAT LDB1 LDB3 LDHAL6B LENG1 LENG8 LETM2 LHB LIMD2 LIN54 LLGL1 LMF2 LMTK2 LOC102724594 LOXL4 LPAR2 LPIN3 LPP LRCH4 LRFN1 LRFN3 LRIG1 LRIG2 LRP1 LRRC27 LRRC37A2 LRRC4 LRRC75B LRRC8E LRRD1 LRRN4 LRSAM1 LSM14B LTB4R LTB4R2 LTBP2 LTBP4 LUC7L LY6G5B LYNX1 LZTR1 LZTS2 MACF1 MACO1 MACROD1 MAGED4B MAGEE1 MAGEL2 MAMDC2 MAML1 MAML2 MAML3 MAN1A2 MAP1LC3C MAP3K6 MAP4K1 MAPK8IP1 MAPK8IP3 MARCHF6 MARCHF8 MARCHF9 MARK2 MARK3 MASP2 MAST4 MAU2 MAX MBD1 MBD5 MBD6 MCC MCM3AP MDC1 MDM4 MECP2 MED12 MED13L MED15 MED25 MED26 MEF2D MEGF8 MEIS2 MELTF MEN1 MFHAS1 MFSD12 MGAT5 MIB2 MICAL1 MICALL2 MIDEAS MIDN MIER2 MINDY4 MKNK1 MLLT1 MLLT6 MLNR MLXIP MMP11 MMP14 MMP19 MMP25 MNT MOB3A MORC2 MOV10 MPND MROH1 MROH6 MRPL38 MRPL53 MRTFA MRTFB MSANTD1 MSANTD2 MSH5 MSL2 MSMP MST1 MSX1 MT-ND5 MTA2 MTCL2 MTF1 MTG1 MTHFR MTMR10 MTMR3 MTSS2 MUC4 MYH7B MYLK4 MYO15B MYO18A MYO1E MYO9B NAA40 NACAD NACC2 NAPEPLD NAT14 NBEAL2 NBPF10 NBPF11 NBPF12 NBPF15 NBPF26 NBPF9 NCAM1 NCBP3 NCKAP1L NCOA6 NCOR1 NCOR2 NCS1 NDOR1 NDUFA11 NDUFA13 NECAB3 NEO1 NEURL2 NEURL4 NF1 NFAT5 NFATC2IP NFIC NFKBID NHERF2 NHLRC2 NID1 NIPAL1 NISCH NKTR NLGN2 NLRC5 NOS1AP NOTCH1 NOTCH2 NOXO1 NPEPL1 NPHP4 NPIPA3 NPIPA7 NPIPB12 NPIPB3 NPIPB4 NPIPB5 NPIPB8 NPL NR1D1 NR2C2 NRF1 NRG4 NRIP2 NRM NSD1 NTM NTN3 NTN5 NUDT17 NUMA1 NUP214 NUP62 NUTM2A NUTM2G ODAD3 OGDHL OGFR OLFML2A OPLAH OR1L8 OR2W3 ORAI2 OSBP2 OSBPL2 OSBPL7 OTUB2 OTUD3 OTUD4 OTUD5 OTUD7B P2RY4 P2RY6 PABIR3 PAGR1 PAK2 PALM2AKAP2 PAM16 PAQR6 PAQR7 PARD3 PARD6B PARP10 PARP6 PARS2 PATZ1 PBXIP1 PCBP3 PCDHB5 PCDHGA1 PCDHGA10 PCDHGA12 PCDHGA6 PCDHGA7 PCDHGA9 PCDHGB1 PCDHGB2 PCDHGB3 PCDHGB4 PCDHGC4 PCDHGC5 PCED1A PCIF1 PCNT PCNX3 PCSK4 PCSK5 PCYT1B PDPK1 PDPR PDSS2 PEBP4 PEDS1 PER2 PGAP1 PGGHG PGS1 PHC1 PHETA1 PHF12 PHF2 PHF8 PHKA2 PHRF1 PHTF1 PHYKPL PI3 PI4KA PIDD1 PIERCE1 PIGG PIK3CD PIK3R1 PILRB PIP5KL1 PITPNA PJVK PLAC8L1 PLAGL1 PLAU PLCG1 PLEKHG5 PLEKHH3 PLEKHM3 PLEKHO2 PLK3 PLXNA3 PLXNB1 PLXNB2 PLXNB3 PNKP PNPLA7 POFUT2 POGZ POLD1 POLE POLG POLM POLR2A POLR2D POLR2J2 POM121 POM121C POMK POPDC2 POTEG POU2F2 PPP1R10 PPP1R16A PPP1R1B PPP1R9B PPP2R3B PPP6R1 PPT2 PRAP1 PRDM1 PRG2 PRICKLE1 PRKCZ PRKRIP1 PROM2 PRORP PROSER1 PROSER3 PROX2 PRPF38B PRPF40B PRR12 PRR14L PRR3 PRRC2A PRRC2B PRRC2C PRSS53 PRX PSEN2 PSORS1C1 PTDSS2 PTGER1 PTP4A3 PTPN7 PTPRF PTPRG PTPRK PTPRS PURB PWWP3A QRICH1 QTRT2 RAB11FIP3 RAB26 RAB6D RAD52 RAD54L2 RAG1 RAI1 RALGAPB RANBP10 RAP2B RAPGEFL1 RASA3 RBM15 RBM15B RBM23 RBM33 RBM34 RBM47 RCAN2 RDH13 REC8 RECQL5 REELD1 RELL2 REP15 REPIN1 RERE REST RET RFLNA RFX1 RGL1 RGL4 RGMA RGS12 RHBDF1 RHBDF2 RHBDL1 RHBDL2 RHOBTB2 RHOT2 RIPK1 RNASEK RNF111 RNF123 RNF169 RNF207 RNF213 RNF216 RNF40 RORB RPL17 RPL3L RPRD2 RPS17 RREB1 RRH RTEL1 RTL10 RTL6 RTN4R RTN4RL2 RUMY4 RUNX2 RUSF1 S1PR2 SAFB SAFB2 SAMD14 SAMD4B SAP130 SARM1 SBF2 SBNO2 SCAF4 SCAF8 SCARF2 SCART1 SCNN1D SDR39U1 SDR42E2 SEC16A SEC16B SEC31B SELENOO SEMA3B SENP6 SERPINC1 SETD1A SETD1B SETD2 SETD5 SETD6 SETDB1 SEZ6 SFI1 SFSWAP SGK2 SGSM3 SH2B1 SH2B3 SH3BP1 SH3BP2 SH3YL1 SHANK1 SHANK3 SHFL SHPK SIDT2 SIK3 SIN3A SIN3B SIRAL2 SIRT3 SIX5 SKI SKIC2 SKOR1 SLC11A1 SLC15A2 SLC16A5 SLC17A9 SLC19A1 SLC22A5 SLC23A2 SLC25A18 SLC25A44 SLC25A45 SLC26A11 SLC27A1 SLC27A6 SLC29A2 SLC35E1 SLC35E2B SLC35E4 SLC35F4 SLC35G6 SLC39A5 SLC39A7 SLC41A1 SLC43A1 SLC43A2 SLC43A3 SLC46A1 SLC4A3 SLC60A1 SLC66A1 SLC7A4 SLC7A6 SLC7A6OS SLC7A8 SLC9A3 SLC9A5 SLC9A8 SLFN13 SMARCA4 SMARCC1 SMARCC2 SMCR8 SMG1 SMIM5 SMOC1 SNAPC4 SNRK SNRNP70 SNX15 SNX33 SOCS3 SOCS7 SORCS3 SOX12 SOX6 SOX7 SP1 SPATA2 SPATA25 SPATA31H1 SPATA33 SPDYE2B SPDYE3 SPDYE6 SPEN SPG7 SPIRE2 SPNS1 SPOCD1 SPPL3 SPRED1 SPSB1 SPTBN2 SRCAP SRGAP2 SRGAP2C SRRM2 SRRT SSH3 SSUH2 ST3GAL3 STAB2 STARD8 STARD9 STAT2 STAT5A STAT5B STAT6 STK11 STK32C STK33 STK36 STMN3 STRADA STX16 STX1B STX3 SUFU SUGP1 SUGP2 SULT1A3 SUPT5H SUPT6H SURF4 SURF6 SUSD5 SV2A SVIL SYCE1 SYNE4 SYNGAP1 SYNRG SYVN1 SZT2 TACC2 TAF15 TAF1C TAF3 TAFA2 TANC2 TAOK2 TAPBPL TAS2R13 TAS2R19 TASOR2 TATDN2 TBC1D10B TBC1D13 TBC1D17 TBC1D24 TBC1D3F TBCC TBKBP1 TBP TBXA2R TCF20 TCF25 TCF3 TCF7 TCIRG1 TCOF1 TDRD12 TEAD3 TECTA TEDC2 TEKT5 TEKTIP1 TENT4A TEPSIN TERF2IP TEX14 TEX22 TFAP2A TFEB TGIF2 TGM1 THRA THTPA TIAM1 TICRR TIGD1 TIGD6 TLE3 TMCO4 TMEM106A TMEM121B TMEM132B TMEM132D TMEM191C TMEM213 TMEM214 TMEM221 TMEM234 TMEM248 TMEM259 TMEM266 TMEM44 TMEM63A TMEM63B TMEM80 TMEM88 TMEM94 TNFRSF25 TNFRSF4 TNK1 TNPO2 TNRC18 TNRC6A TNRC6B TNRC6C TOB2 TONSL TOP3A TOR1AIP2 TP53BP1 TP63 TPBG TPCN2 TRAF1 TRAM1L1 TRHR TRIM11 TRIM17 TRIM24 TRIM27 TRIM3 TRIM31 TRIM33 TRIM44 TRIM46 TRIM52 TRIM56 TRIM8 TRIO TRMT10B TRMT44 TRPV1 TRPV3 TRRAP TSACC TSC1 TSC2 TSHZ1 TSHZ3 TSNARE1 TSPAN14 TSPAN32 TSPAN9 TSPYL5 TSSK3 TSSK4 TTBK2 TTC21A TTC31 TTC34 TTLL3 TTLL4 TTYH1 TTYH3 TUBA3D TUBB3 TUBG2 TULP1 TULP4 TVP23C TXNDC11 TYK2 UAP1L1 UBALD1 UBAP1L UBAP2L UBE2G1 UBE3C UBN1 UBN2 UBQLN2 UBQLN4 UBR4 UBR5 UCKL1 ULK1 UNK UNKL UPF1 USB1 USF3 USP10 USP11 USP19 USP20 USP22 USP35 USP36 USP42 USP49 UVSSA VAMP2 VASH1 VASH2 VCL VMAC VPS13D VSIG10L VTN VWA3A VWA3B VWCE WAPL WASF1 WASF3 WBP1 WDFY3 WDR24 WDR27 WDR37 WDR6 WDR73 WDR82 WDR90 WDR91 WDTC1 WIPF2 WNK2 WRAP73 WSB1 XIAP XYLT2 YAP1 YJEFN3 YLPM1 YPEL1 YTHDF1 ZBED1 ZBED4 ZBTB12 ZBTB16 ZBTB17 ZBTB20 ZBTB24 ZBTB39 ZBTB4 ZBTB42 ZBTB49 ZBTB7A ZC3H10 ZC3H3 ZCCHC14 ZCCHC18 ZCCHC3 ZDHHC11 ZDHHC9 ZER1 ZFAT ZFHX3 ZFHX4 ZFP36L1 ZFP41 ZFP69 ZFP69B ZFTRAF1 ZFYVE26 ZGPAT ZKSCAN1 ZKSCAN2 ZKSCAN3 ZMIZ1 ZMYM6 ZNF154 ZNF185 ZNF20 ZNF212 ZNF236 ZNF251 ZNF264 ZNF275 ZNF276 ZNF282 ZNF316 ZNF317 ZNF318 ZNF319 ZNF320 ZNF324 ZNF333 ZNF335 ZNF33A ZNF343 ZNF418 ZNF445 ZNF462 ZNF467 ZNF471 ZNF48 ZNF500 ZNF516 ZNF517 ZNF526 ZNF528 ZNF532 ZNF551 ZNF554 ZNF564 ZNF585B ZNF587 ZNF592 ZNF608 ZNF609 ZNF618 ZNF621 ZNF623 ZNF628 ZNF629 ZNF664 ZNF689 ZNF692 ZNF696 ZNF697 ZNF70 ZNF707 ZNF714 ZNF74 ZNF746 ZNF747 ZNF749 ZNF764 ZNF772 ZNF776 ZNF778 ZNF785 ZNF789 ZNF79 ZNF793 ZNF800 ZNF814 ZNF862 ZNF875 ZNG1E ZNRF3 ZSCAN1 ZSCAN22 ZSCAN29 ZSWIM4 ZSWIM8 ZXDC ZZEF1
Column: 10565_2026_10251_MOESM8_ESM.xlsx-rMSC_cluster_6-AADAT

Genes (1039): ABCA5 ABCC3 ABHD17C ACAA2 ACAN ACKR1 ACKR3 ACSL1 ACSS3 ACTR10 ACTR3C ADAM12 ADAMTS10 ADAMTS3 ADAMTS4 ADARB1 ADD3 ADH7 ADORA1 ADRA2A AEBP1 AFF2 AGA AGGF1 AGT AHCYL1 AK1 AK3 AK9 ALKBH8 ALOX15B ALOX5AP ALPK1 ALS2CL AMER1 ANKDD1B ANKLE1 ANKLE2 ANKRD44 ANKRD6 ANO6 ANTXR1 APBB1IP APBB2 APOD APOE AQP5 ARB2A ARHGAP24 ARHGAP28 ARHGAP42 ARHGEF35 ARHGEF40 ARHGEF6 ARID5A ARL13B ARL15 ARMC9 ARMCX3 ARSI ARSK ASB13 ASIC3 ASPN ASS1 ATAD2B ATOH8 ATP1A1 ATXN1 ATXN1L AZIN2 B3GLCT B3GNT9 B4GALT4 BACH2 BANK1 BARX1 BASP1 BBOX1 BCL2L14 BEAN1 BEST1 BGN BHLHE40 BHLHE41 BHMT2 BIRC7 BLOC1S6 BMI1 BMPR2 BOC BOLA2-SMG1P6 BTBD19 BTD C10orf105 C11orf96 C12orf71 C14orf132 C17orf107 C1QL3 C1QTNF3 C1QTNF6 C1R C1S C1orf174 C1orf74 C21orf91 C2CD4C C3 C3orf80 C5orf34 C7orf25 C8B C9orf153 CACNA1G CALD1 CALU CAMK2A CAPS2 CASK CASTOR1 CCDC117 CCDC126 CCDC158 CCDC163 CCDC186 CCDC40 CCDC8 CCDC93 CCL2 CCL3L1 CCN4 CCN6 CD14 CD2AP CD302 CD36 CDC37L1 CDC6 CDH23 CDH3 CDK20 CDO1 CDR2 CELSR1 CEMIP CEP112 CEP19 CES1 CFAP221 CFAP418 CFD CFH CFTR CH25H CHD7 CHDH CHI3L1 CHMP2B CHRDL2 CHRFAM7A CHRNE CHST6 CIB2 CILP CILP2 CIMAP1B CIMAP3 CISD2 CLDN10 CLEC7A CLIC5 CLIC6 CLINT1 CMTM1 CMTM3 CMYA5 CNKSR1 CNN3 CNPY4 CNTN1 CNTN3 COL14A1 COL3A1 COL4A1 COL4A2 COL5A1 COL5A2 COL5A3 COL8A1 COL8A2 COMMD2 COMP COQ10B COX7A1 COXFA4L3 CPE CPNE8 CPQ CPXM1 CRACD CRISPLD1 CRISPLD2 CROT CRTAP CRY2 CRYGN CSGALNACT1 CSGALNACT2 CSNK1G3 CSRNP1 CSRNP2 CSRP2 CSTF2T CTAGE4 CTCF CTDSP2 CTDSPL CTHRC1 CTNNB1 CTSO CTTNBP2 CX3CL1 CXXC5 CYBA CYBRD1 CYGB CYP1B1 CYP27A1 CYP27C1 CYS1 DAAM1 DAAM2 DACT1 DACT3 DCAF12 DCLRE1C DCN DCST2 DDIT4 DEGS1 DENND5A DENND5B DIXDC1 DLEU7 DLX4 DLX5 DLX6 DNAAF8 DNAH5 DNAJB11 DNAJB9 DNAJC1 DNAJC3 DNAL1 DOCK11 DOK3 DPPA4 DPT DPY19L1 DR1 DRAXIN DRD4 DTX4 DUOX2 DUOXA1 DYM DYNLT1 DYRK2 DZIP1L ECM2 EDIL3 EEPD1 EFR3B EFS EIF1B EIF2AK3 EIF5 ELF1 ELF2 ELMO1 ELMO2 EMILIN2 EML1 EMP2 EMX2 ENAH ENOPH1 ENTPD1 ENTPD3 EPAS1 EPHB2 EPHB3 EPSTI1 ERBIN ERFE ERG ERVMER34-1 ETV6 ETV7 EVC2 EVI2B EVPL EXO5 EXPH5 EXTL2 EYA2 EYA4 F10 F5 F7 FAM107B FAM110B FAM216B FAM89A FAP FBLN2 FBXO16 FBXO2 FBXO42 FBXO48 FCMR FCRL6 FEM1B FEZF2 FGF10 FGF18 FGFR3 FIBIN FIGNL2 FLG2 FLI1 FLRT2 FMNL1 FMNL3 FMOD FNDC1 FNDC3B FNDC5 FNIP2 FOXC1 FOXO1 FRK FRMD6 FRMPD3 FRS2 FTH1 FTO FZD8 G0S2 GABARAPL1 GABRA1 GALM GALNT1 GALNT9 GAREM1 GAREM2 GAS1 GBP5 GCSH GEM GFPT1 GINM1 GJA1 GJC2 GLRX2 GLUD2 GOLGA6L9 GOLGA8H GOLGA8K GOLGA8Q GOLGA8T GOLM1 GPAM GPATCH2 GPC4 GPR137B GPR153 GPR35 GPR68 GPT GPX7 GRB7 GREM1 GRIA3 GRIP1 GRM1 GSTM5 GTF2IRD1 GUCY2D GULP1 GXYLT2 H3-4 HADHB HAPLN3 HAS1 HBEGF HCFC2 HDGFL3 HECTD2 HES1 HFM1 HIF1A HIPK3 HIVEP1 HLA-A HLA-B HMCN1 HNF4G HOMER1 HRH1 HSD17B14 HSD17B6 HSF2BP HSFX3 HSP90B1 HSPA12B HSPA13 HTR2A HUNK ICAM1 ID1 ID2 ID3 ID4 IDS IER5L IFFO2 IFITM10 IFNAR1 IFNGR1 IGF1 IGFBP2 IGFBP3 IGFBP5 IGSF9 IL13RA1 IL16 IL18R1 IL27RA IL32 IL33R IL36B IL36R IL36RN IL4R IMPA2 IRX5 ISCA1 ISLR ISM1 ITGA8 ITGA9 ITM2B ITPRIPL2 JAG1 JAK1 JAK3 JPH1 JTB JUNB KALRN KANK4 KCNK9 KCNRG KCTD15 KIAA1755 KIF26B KIFC3 KLF10 KLF11 KLF12 KLF5 KLHL10 KLHL30 KLHL31 KLRD1 KLRG1 KPNA4 KRAS KREMEN2 LAMA1 LAMA4 LAMP2 LAPTM4A LBH LDB2 LDLRAD4 LEF1 LGALS2 LGALS4 LGI2 LHFPL2 LHFPL6 LIF LIFR LIMK2 LIMS1 LIPC LIPT2 LMO4 LMOD1 LMOD3 LOX LPL LRCH1 LRP12 LRRC15 LRRC2 LRRC25 LRRC56 LRRIQ1 LRRN3 LSAMP LSP1 LTK LUM LUZP1 LYG2 MANBA MANF MAP2K6 MAP3K2 MAP3K4 MAP3K8 MAP4K5 MAP9 MAPK10 MAPK7 MATN2 MC1R MDFI MDK ME1 MEDAG MERTK MFAP2 MFAP3 MFAP3L MFAP4 MID2 MINAR1 MITF MKKS MLLT11 MMP1 MMP13 MMP2 MMP23B MMP7 MMP8 MN1 MPDZ MPIG6B MREG MSC MT1F MTSS1 MTUS1 MUC1 MXD1 MXRA5 MYCT1 MYLIP MYO1D MYO3B MYO7B MYOZ3 NAB1 NANOS1 NAPSA NBL1 NCF2 NCKAP1 NDFIP2 NECAB1 NEDD1 NEDD4L NEMP2 NFATC1 NINJ2 NIPAL2 NKAIN4 NNMT NOD1 NODAL NOS1 NOTCH3 NOX4 NPNT NPTN NPTX2 NPTXR NTF3 NTF4 NTMT2 NTN1 NTRK1 NUDT4 NUTM2D NXN NXPH3 NXPH4 NXT1 OGN OLFM2 OLFML2B OMD OR1Q1 OR2A42 OR7C1 ORMDL3 OXTR P3H1 P4HA3 PABPC5 PAIP1 PALB2 PAPPA PARP9 PCDHA6 PCDHB8 PCDHGB6 PCDHGB7 PCSK1 PDE1A PDE1B PDE3A PDE4B PDGFA PDGFRB PDK3 PDK4 PDLIM1 PDLIM3 PDPN PDZD2 PEAK3 PELI2 PGBD5 PHETA2 PHF23 PHTF2 PIGB PIGH PIM1 PITPNM3 PJA1 PKDREJ PKNOX2 PLA2G1B PLA2R1 PLCB1 PLD1 PLEKHA3 PLEKHG1 PLEKHH2 PLIN2 PLPP1 PLPP4 PLSCR4 PLTP PLXND1 PM20D2 PMP22 PNMA8A POC5 PODNL1 POGLUT2 POPDC1 POSTN POU6F1 PPARGC1A PPP1R14C PPP1R3F PPP3R1 PRCD PRDM16 PRDM6 PRELP PREX2 PRKACB PRKAG3 PRKCH PRKCI PROS1 PRR29 PRR5 PRR5L PRRG2 PRRX2 PRSS22 PRSS35 PRUNE1 PSAP PSD PSD2 PSMA1 PSMA2 PTGDS PTGES PTGES3L PTGFR PTGIS PTH1R PTHLH PTPDC1 PTPRE PTPRM PURG PWWP2B PXK QNG1 QRFP QRICH2 RAB15 RAB27A RAB27B RAB2A RAB31 RAB33A RAB42 RAB9B RAD51 RAI14 RAI2 RAP1B RAP2C RARRES1 RASGRF2 RASL10B RASL11B RASL12 RBBP4 RBP1 RBP5 RCC2 RCVRN RFTN2 RGPD3 RGPD4 RHOB RHOBTB1 RHOD RHOJ RIMBP3B RIPOR3 RIT1 RNASEH2B RNF13 RNF130 RNF146 RNF217 RNF224 RPEL1 RSPH10B RTKN2 RUBCNL RUNX1 RUNX1T1 S100PBP S1PR1 SACK1F SALL4 SAMD11 SAMD4A SAMTOR SAXO6 SBSPON SCNN1A SCUBE2 SCX SDK2 SELL SEMA3D SEMA3E SEMA6D SEPTIN5 SERINC5 SERPINA1 SERPINB9 SERPINF1 SERPING1 SERPINH1 SERTAD3 SERTAD4 SFT2D2 SGCD SH3BGRL SH3GLB1 SH3KBP1 SHC2 SHISA2 SHISAL1 SHLD3 SHQ1 SHROOM4 SIX3 SKIL SLA SLC15A1 SLC15A3 SLC19A3 SLC22A1 SLC22A3 SLC26A2 SLC27A3 SLC30A6 SLC31A1 SLC33A1 SLC38A5 SLC39A14 SLC39A8 SLC40A1 SLC44A1 SLC44A3 SLC46A2 SLC51B SLC67A2 SLC6A7 SLC7A7 SLC9B1 SLPI SMAD1 SMAD6 SMAD7 SMARCA1 SMARCA2 SMCO4 SMIM11 SMIM15 SMO SNAI1 SNAI2 SNCA SNCAIP SNX10 SNX2 SNX30 SOD3 SORBS2 SOX18 SP140 SPAG1 SPARC SPATA9 SPCS2 SPECC1 SPHK1 SPIN2A SPMIP2 SPOCK2 SPON1 SPON2 SPPL2A SRPX2 SRSF12 SRXN1 SSBP2 SSC5D SSPN SSR1 ST6GAL2 ST6GALNAC3 ST6GALNAC6 STARD10 STARD5 STAT3 STK32B STK38L STOX2 STRA6 STYK1 SULF2 SULT4A1 SUSD6 SYNDIG1 TAB2 TAMALIN TAS2R4 TASP1 TAX1BP3 TBATA TBC1D10A TBC1D20 TBC1D7 TBCCD1 TBCEL TBL1XR1 TBX6 TCF4 TCTN1 TDG TDO2 TECTB TEX9 TGFB3 TGFBI TGFBR1 THRB TIFA TIMP2 TIMP4 TIPE2 TMEM100 TMEM106B TMEM117 TMEM163 TMEM182 TMEM200C TMEM233 TMEM255B TMEM26 TMEM51 TMEM54 TMEM87A TMEM92 TMOD1 TMTC3 TNC TNFAIP6 TNFRSF9 TNFSF10 TNFSF15 TNN TNS3 TOGARAM1 TOM1 TPRG1 TPST1 TRAF5 TRAM1 TRANK1 TRAPPC13 TREH TRIB1 TRIM22 TRIM29 TRIM47 TRPA1 TRPC3 TSHZ2 TSKU TSPAN11 TSPAN2 TSPAN7 TSTD2 TTC8 TUB TUBD1 TUNAR TYMP UBE2F UBTD2 UGGT2 UNC5C UNG USP2 USP27X USP30 USP47 USP51 UTP14C VANGL2 VCAM1 VDR VSNL1 VSTM4 VWC2 WBP1L WDR41 WDR93 WDR97 WNK3 WNT3 XAF1 XIRP1 ZBTB32 ZBTB43 ZBTB46 ZBTB5 ZC3H12B ZCCHC10 ZCCHC8 ZDHHC1 ZFP92 ZFYVE16 ZFYVE9 ZHX2 ZKSCAN7 ZNF112 ZNF136 ZNF181 ZNF184 ZNF257 ZNF302 ZNF331 ZNF334 ZNF34 ZNF347 ZNF35 ZNF365 ZNF37A ZNF385C ZNF391 ZNF396 ZNF41 ZNF419 ZNF425 ZNF430 ZNF438 ZNF45 ZNF460 ZNF468 ZNF527 ZNF566 ZNF568 ZNF570 ZNF576 ZNF597 ZNF624 ZNF641 ZNF649 ZNF674 ZNF675 ZNF69 ZNF704 ZNF711 ZNF765 ZNF77 ZNF770 ZNF773 ZNF808 ZNF821 ZNF835 ZNF843 ZNF853 ZNF879 ZNF93
Column: 10565_2026_10251_MOESM8_ESM.xlsx-rMSC_Cluster_8-ABCA1

Genes (1039): AAGAB AASDH ABCA4 ABCA6 ABCD3 ABCE1 ABHD10 ABI3BP ABRAXAS2 ACADM ACOT1 ACOXL ACP3 ACTR2 ACYP2 ADAP1 ADCYAP1R1 ADH4 ADK ADM5 AGA AGBL3 AGBL5 AGTR1 AKR1C3 ALDH7A1 ALG10B ALG13 ALG8 ALKBH8 AMACR ANKHD1 ANKRD26 ANKRD31 ANKRD7 ANKUB1 ANXA2 ANXA5 AP1S3 AP4B1 APLF APTX AQR ARC ARFIP1 ARHGAP24 ARHGEF33 ARL1 ARL13B ARL17A ARL4A ARL6IP5 ARMC8 ARMCX6 ARPC2 ARTN ARV1 ASAH1 ASAH2 ASB3 ASCC1 ASNSD1 ATCAY ATE1 ATF2 ATM ATOX1 ATP10D ATP1A2 ATP5MC1 ATP5ME ATP5MF ATP5PB ATP8A1 ATR ATRAID B3GALT2 BBS2 BCAS2 BCLAF1 BDH2 BDNF BEX5 BICDL1 BLM BLOC1S1 BLOC1S2 BLOC1S5 BLTP1 BLZF1 BNIP1 BOLA3 BRCC3 BRMS1L BTBD1 BTBD10 BTC BTN2A2 BUB1 C10orf95 C17orf78 C19orf38 C1QL3 C1orf53 C1orf74 C21orf91 C3orf38 C3orf62 C5orf34 C8orf34 C8orf48 C8orf76 C9orf40 C9orf85 CAB39L CACNA2D1 CADPS CALM2 CALU CAPN3 CAPZA1 CBR3 CBY3 CCAR1 CCDC102B CCDC14 CCDC144A CCDC146 CCDC158 CCDC183 CCDC196 CCDC66 CCDC91 CCL2 CCNDBP1 CCT6B CDC123 CDC23 CDC7 CDH2 CDKL3 CEACAM1 CENPS CENPW CEP128 CEP15 CEP295 CEP83 CEPT1 CERKL CETN2 CFAP119 CFAP90 CFAP97 CHAC2 CHCHD1 CHIC1 CHMP3 CHRDL1 CHRNA1 CINP CISD1 CKAP2 CKAP5 CLDN10 CLIC4 CLN5 CMSS1 CMTM6 CMTR2 CNGA3 CNNM1 CNTNAP3 COA4 COG5 COL21A1 COL23A1 COMMD1 COMMD4 COMMD8 COMMD9 COPS3 COPS5 COPS8 COQ2 CORIN CORT COX6A1 COX7B CPEB3 CPLANE1 CPNE8 CREB3 CRNKL1 CRPPA CRYBA1 CRYM CSTA CTAGE8 CTBS CTH CTR9 CWC27 CXCL16 CXorf58 CYB5B CYP20A1 CYSTM1 DCAF13 DCUN1D3 DCUN1D4 DDX1 DDX60L DEGS1 DENND1B DERA DERL2 DGCR6 DGKH DGKI DGUOK DHRS2 DHRS7B DISC1 DLG1 DLG2 DLX2 DMXL1 DMXL2 DNA2 DNAAF11 DNAAF2 DNAH14 DNAH5 DNAH7 DNAI4 DNAJB9 DNAJC19 DNASE1L1 DOCK11 DOCK8 DOK7 DORIP1 DPY19L4 DSC3 DSTN DTL DUOXA1 DUSP11 DUSP8 DYNC1I2 DYNLL1 DYNLRB2 E2F8 EAF2 EBLN2 ECD EEF1E1 EFCAB11 EI24 EIF2B3 EIF2S1 EIF4G2 EIF5B ELMOD2 ELOVL5 ELP4 ELP6 EMC7 EML6 EMP3 ENO4 ENPP4 EPB41L4B EPCAM EPCIP EPHA4 EPHX2 EPS15 EPYC ERCC6 ERCC8 ERGIC2 ERH ERI2 ERV3-1 ESAM ESRP2 EXO5 EXOC5 EXOSC1 EXOSC8 EXOSC9 EYA4 FABP3 FABP5 FAM151B FAM161B FAM171B FAM186B FAM204A FAM229B FANCL FANCM FAR2 FARS2 FASTKD1 FASTKD5 FBXO22 FBXO4 FER FERMT2 FERRY3 FGFBP2 FH FIS1 FKBP1A FKBP1C FLACC1 FLG2 FMC1 FNTB FOCAD FOSB FPGT-TNNI3K FRMD4B FRRS1L FSAF1 FSIP2 FYTTD1 GALNT11 GALNTL6 GBP1 GCNT4 GDPD2 GEMIN2 GEMIN6 GET1 GFM1 GFRA1 GGPS1 GIN1 GLDN GLMN GLOD4 GMFB GNG12 GNPAT GNPDA2 GOLGA5 GOLGA8B GORAB GPATCH1 GPR158 GPR160 GRAMD2B GRIN3A GRM6 GSTCD GSTK1 GTF2IRD2 H1-2 H2AC11 H2AC13 H2AC6 H2BC15 H2BC9 H4C12 H4C15 H4C8 HACD1 HARS1 HAUS8 HAX1 HBEGF HBQ1 HCLS1 HCN2 HEATR3 HEATR5B HECW1 HELLS HELQ HERC6 HEXA HINT1 HLA-DRA HMG20A HMGCLL1 HMX3 HOXC11 HOXD13 HSFX4 HUS1 HYLS1 IDE IFI16 IFI27L2 IFIT1 IFIT5 IFNAR1 IFRD1 IFT46 IFT52 IFT70A IFTAP IKZF3 IL15RA IL6ST IMPG1 IMPG2 INMT INSL6 INSRR INTS13 IQCB1 IQCK ISCU ITGB6 KCNG2 KCNIP4 KCNMB3 KCNV2 KLHDC1 KLHL34 KLHL35 KRABD1 KRR1 LAMB4 LANCL1 LAP3 LCA5 LCMT1 LDHAL6A LETM2 LGALSL LIFR LIG4 LIN54 LMBRD2 LONRF2 LRBA LRGUK LRIF1 LRP1B LRR1 LRRC19 LRRC28 LRRC39 LRRC4 LRRC69 LRRC8D LRRFIP1 LSM3 LSM5 LSM7 LXN LYSMD4 LZIC MACROD2 MAK16 MANEA MAP7D3 MATCAP2 MBNL1 MBOAT4 MCPH1 MDH1B MED6 MED8 MEF2A MEF2C METTL18 METTL4 MFAP3 MFN1 MFSD8 MGME1 MICOS13 MICU2 MINDY3 MIP MLANA MLH1 MLIP MMAA MMACHC MNAT1 MNS1 MOCS2 MORN2 MPDU1 MPHOSPH9 MRE11 MRPL11 MRPL12 MRPL13 MRPL15 MRPL20 MRPL35 MRPL40 MRPL47 MRPL57 MRPS11 MRPS14 MRS2 MSL3 MSS51 MT-ATP6 MT-CO1 MT-CO3 MT-CYB MT-ND3 MTCH2 MTCP1 MTERF2 MTFR2 MTMR2 MTMR8 MTNAP1 MTRES1 MTRF1 MTTP MUC20 MUC6 MYL11 MYL12A MYL12B MYL5 MYLK3 MYO1G NAPB NARS1 NBAS NBN NDC1 NDUFA12 NDUFA8 NDUFA9 NDUFAF1 NDUFAF2 NDUFB1 NDUFB2 NDUFB3 NEDD1 NEDD8 NEK10 NEK7 NETO1 NFE2 NFE2L3 NIPA2 NIPAL1 NIPSNAP3A NIT2 NLRC3 NLRC4 NME9 NMI NOAZFP NOL10 NOS2 NOX5 NPIPA2 NPIPA9 NPR1 NRBF2 NRG2 NSF NSL1 NSUN3 NUCB2 NUDT12 NUP107 NUP35 NUP88 NUTM1 NVL OAS2 OAS3 OAT ODR4 OMG OR2C1 OR2L2 ORC3 ORC5 ORMDL1 OSTC OSTF1 OTOGL OTULINL OXNAD1 PACRG PAK1IP1 PALB2 PARP8 PAX6 PBDC1 PCDH10 PCMTD2 PCSK9 PDCD4 PDE6C PDIA2 PDLIM2 PDZD11 PEX11B PEX2 PEX5L PFDN1 PGBD4 PGLYRP1 PGM5 PHACTR1 PHYH PHYHIP PIERCE2 PIGB PIGH PIGN PIGP PIGV PIK3CA PINX1 PJA1 PJVK PLAAT1 PLAAT4 PLEKHH1 PLGLB2 PLIN1 PLK4 PLPP5 PLS3 PLSCR4 PNPLA4 POC1B POC5 POGLUT1 POLR2M POLR3GL POP4 POU2AF3 PPCS PPFIA2 PPIB PPIP5K2 PPP1R1A PPP1R42 PPP2R3C PRDM5 PRDX1 PREPL PRH1 PRORP PROX1 PRPF18 PRPF3 PSEN1 PSMA1 PSMA2 PSMA3 PSMA4 PSMA6 PSMB2 PSMB6 PSMC2 PSMC3 PSMD1 PSMD14 PSME3IP1 PTCD1 PTER PTGER4 PTPMT1 PTPN20 PTX3 PWP1 PWWP3B PXYLP1 PYROXD1 RAB2B RAB33A RAB40A RAB5IF RAB9B RABEPK RABIF RAD17 RADX RALB RANBP17 RAP1B RAPSN RARS2 RASGEF1B RASGRF2 RASGRP2 RBBP8 RBM45 RBMS3 RBP1 RBP4 RDH11 REEP5 REXO5 RFC3 RFC5 RGPD3 RGPD4 RGPD8 RHOU RIGI RIMKLA RIOK2 RMDN2 RMND5A RNF13 RNF146 RNF19A RNF212B RNLS ROPN1L RPA2 RPGRIP1L RPL22L1 RPL26L1 RPL3L RPP30 RPS6KC1 RSPH1 RSU1 RTEL1 RTF2 RTP4 RTRAF RWDD2A RWDD3 S100A1 S100A14 S100A5 SAMD9 SARS2 SATL1 SAXO2 SAXO6 SBDS SCAMP5 SCAPER SCCPDH SCFD1 SCIMP SCN3A SCP2 SDHAF2 SEC13 SEC23A SEC23B SEC23IP SEC31A SELENOI SENP1 SEPSECS SERPINB6 SERPINB9 SERPINI1 SH2D4A SH3GL3 SHLD1 SHLD3 SHOC1 SIKE1 SIRAL1 SKIC3 SKP2 SLC10A7 SLC15A5 SLC16A4 SLC18B1 SLC20A1 SLC22A13 SLC25A18 SLC25A51 SLC26A7 SLC26A8 SLC30A9 SLC35A1 SLC35A5 SLC35B3 SLC35G1 SLC38A9 SLC39A6 SLC39A9 SLC47A2 SLC71A1 SLF1 SLFN12 SLIT1 SMARCAD1 SMARCE1 SMC6 SMIM30 SMIM8 SMTNL1 SNAI3 SNAPIN SNORC SNX22 SNX4 SNX7 SOX30 SPATA17 SPATA31H1 SPATA9 SPCS2 SPPL2A SPTLC1 SRD5A1 SRP19 SRP72 SRPRB SRSF12 SS18 SSBP1 SSR1 STAG1 STAM2 STAMBP STAT1 STIL STOX1 STPG4 STRA6 STT3A STX12 STX17 STXBP4 SUPT20H SUPT7L SWI5 SYCE1 SYNCRIP SYT16 TAF12 TAF9 TAGAP TARS1 TAS2R13 TAS2R14 TAS2R19 TAS2R5 TASP1 TBC1D19 TBC1D30 TBC1D31 TBC1D32 TBC1D3E TBCK TCEAL4 TCP11 TDRD3 TEFM TEX38 TEX46 TFRC THAP12 THOC5 THOC7 THRSP TIMCC TIMM17A TIMM21 TIMM23 TIMM8B TIMMDC1 TIPE2 TIPRL TJP2 TLCD1 TLCD3B TMA16 TMA7 TMCO1 TMED2 TMEFF1 TMEM121B TMEM126A TMEM138 TMEM236 TMEM267 TMEM35A TMEM67 TMEM87A TMEM89 TMEM9B TMTC3 TMX2 TMX3 TNFRSF9 TOR1A TP53AIP1 TPK1 TPM3 TPR TRA2A TRAF3IP3 TRAK2 TRAPPC13 TRAPPC6B TRIM22 TRIM38 TRIP11 TRIP4 TRIQK TRMO TRMT13 TRNT1 TRPC1 TRPM6 TRUB1 TSFM TSGA10 TSLIG1 TSNAX TTC1 TTC14 TTC27 TTI2 TTN TVP23C TXNDC9 TYW1 TYW5 UBC UBE2F UBE2J1 UBE2L6 UBE2T UBE4A UBLCP1 UBXN8 UFL1 ULBP2 UMAD1 UMPS UNC79 UROD USP18 USP46 UTP14C VAMP7 VEZT VKORC1 VPS25 VPS29 VPS45 VPS50 VPS8 WASHC3 WDCP WDR89 WNT4 WRN XBP1 XCL1 XK XRCC4 YAE1 YBX2 YIPF5 YME1L1 ZBED11 ZBED8 ZBTB41 ZBTB8B ZC2HC1A ZCRB1 ZDHHC21 ZDHHC6 ZMYM1 ZMYND12 ZNF101 ZNF114 ZNF181 ZNF2 ZNF225 ZNF226 ZNF234 ZNF235 ZNF25 ZNF257 ZNF268 ZNF28 ZNF284 ZNF300 ZNF302 ZNF320 ZNF396 ZNF404 ZNF420 ZNF433 ZNF460 ZNF468 ZNF480 ZNF484 ZNF502 ZNF512 ZNF518A ZNF525 ZNF528 ZNF546 ZNF547 ZNF569 ZNF571 ZNF577 ZNF594 ZNF595 ZNF605 ZNF626 ZNF674 ZNF677 ZNF700 ZNF75A ZNF761 ZNF77 ZNF780A ZNF816 ZNF829 ZNF83 ZNF841 ZNF845 ZNF875 ZNF880 ZNF90 ZNG1A ZNG1B ZSCAN1 ZSCAN16
Column: 10565_2026_10251_MOESM8_ESM.xlsx-sMSC_Cluster_2-AADAT

Paper: PMC13719724 (part 3 of 5)
